Paper: PMC7118117
Gene lists read by software from the paper's tables and supplementary files (Rummagene). Names were converted to human gene symbols, whatever the organism studied; row order is not kept.

Column: 42003_2020_888_MOESM7_ESM.xlsx-Replicate1-Unnamed_1; 42003_2020_888_MOESM7_ESM.xlsx-Replicate2-Unnamed_1
Caption: period and condition by linear regression with the ordinary least square model (Supplementary Data 4–**5**)  Supplementary Data 5
Genes (157): NREP, HLA-DRA, NES, HIPK2, JUN, SH3KBP1, FSTL1, WNT5A, MKI67, ANXA2, SSR4, PMEPA1, AKR1B1, TGFA, TSHZ2, TIMP1, ADD3, NOP56, NOP58, TNS3, PRELID3B, POSTN, CCND1, PSIP1, MTAP, NFKBIZ, INHBA, S100A16, HLA-B, CCL2, TXNIP, TPM1, EGR1, DST, PRSS23, SRP14, HMGA2, THBS1, SLC20A1, SPATS2L, FN1, B2M, CALR, TRIB3, IFI6, CD55, SMC4, PA2G4, POLR2L, CXCL1, IFITM3, MAGED1, ROMO1, PCLAF, HLA-E, LUM, COL5A2, LDLR, HMGA1, P4HB, CTSD, ATP6V0E1, CD63, SAT1, CCN1, CTSA, FTL, LGALS3BP, MOSMO, NNMT, SCARB2, KIF20B, CD74, PRAF2, ANP32B, PFDN2, SNRPB2, SMC3, ANP32E, SELENOW, FOSB, MYO1B, SCG5, GOLGB1, CCDC102B, TFPI2, PYGB, ATF3, ERRFI1, USP1, C1R, ASNS, PTTG1, AKAP12, TOP1, SELENOM, PAICS, MMP2, FTH1, ZFP36, ATP1B1, TMEM59, STMN1, DCBLD2, ACSL3, CENPF, C3, COL5A1, MYL6, DDX21, GPNMB, H4C3, SPARC, XRCC2, HMGB2, TGFBI, HLA-C, LYAR, DIO2, PPIB, NCAPG, TOP2A, KLF6, ID3, FBL, CENPU, LRRFIP1, SOD2, MTHFD2, SEMA3C, CCN2, ITM2B, SFRP1, ASPM, NFIB, MGST1, HTRA1, KLF9, DKC1, ZBTB38, SMC2, EIF4EBP1, GRN, TCOF1, RAI14, DEK, FOS, TUBA1A, SQSTM1, VMP1, ZFP36L1, HLA-A, SYTL5, MARCKS, IRF2BP2, PSAP, TIMP2

Column: 42003_2020_888_MOESM9_ESM.xlsx-rep1-1-Marker_genes_for_the_rep1-1_cluster
Caption: We investigated whether transcriptional changes in the clusters composed primarily of #1**7**  Supplementary Data 7
Genes (234): THBS1, ARID4A, CLSPN, SPARC, JUN, MKI67, SAT1, CDCA5, CALM2, PRELID3B, KIF4A, CENPF, STMN1, TUBB, PABPC1, ZEB2, CKS2, PDE1C, H4C3, GALNT2, ARRDC3, SEMA3C, GOLGB1, KIF14, MCM4, TCOF1, FDCSP, COL4A1, C9orf78, LRRFIP1, FRMD6, POSTN, FOS, CAPS, TLE4, HLA-DRA, KIF20B, ANK3, NUCKS1, TFPI2, CXCL8, CCNB1, SNRPD2, TAOK3, CDC20, CNPY2, GAPDH, CEP55, PTGES3, HEXB, MT2A, HMGA1, GNG11, SORBS2, BOD1L1, KIF23, KNL1, TIMP3, USP34, CERT1, PAICS, CDH19, DCBLD2, TENT5A, HMGA2, JMJD1C, TCN1, HLA-DMA, CENPH, ASPM, SASH1, HSP90B1, ZNF608, ARID5B, ITGA1, WARS1, SMC2, GAS7, ADD3, RTN4, TUBA1C, LGALS1, ATAD2, HMMR, TNC, KLF9, DST, PCLAF, MIS18BP1, LUC7L3, SGO2, DNAJC1, INHBA, MEF2C, ANP32E, PLAT, ENO2, ORC6, JPT1, EGR1, HLA-B, UBE2C, NNMT, HLA-DRB5, HMGB2, BIRC5, FANCI, PLIN2, LIMA1, TRIM2, TMSB10, HNRNPA2B1, CENPU, ENO1, RCAN1, CKAP2L, NCAPD2, ATAD5, ACTG1, ANXA1, IGF2BP3, CIP2A, PNISR, H1-0, MPHOSPH8, SHCBP1, KAT2B, KLF6, TPX2, MIMS2, SMC4, CENPN, IFITM3, CDK1, MT-ND4, ERRFI1, TUBA1B, IRS2, PMP22, NUF2, ALDOA, SHTN1, DNAJC2, CADM1, HSPA5, PGK1, RANGAP1, HLA-DPA1, RAB13, TIMP1, NCAPG, DTYMK, HLA-DQA1, HNRNPA1, AKAP9, PPIB, RUNX1, DEK, LYST, TAX1BP1, GPNMB, HELLS, NR4A1, KPNA2, CCN2, USP1, TOP2A, AURKA, PTMA, PRR11, IFI16, ATRX, RRBP1, CD59, MAF, ABL2, HES1, PLK2, XRCC2, HLA-E, PPDPF, PIK3R1, ENC1, TK1, PRPF38B, RRM1, HLA-DRB1, CEP152, TYMS, BRCA1, PTTG1, COL5A2, PLEKHA4, GPATCH4, PRSS23, ARHGAP11A, LDHA, HMGCR, NASP, GPC6, SPDL1, FSCN1, CD74, KIF11, PLP1, SLC26A2, NSD2, PCNA, H2AZ1, S100B, CTSD, N4BP2L2, PKM, AKAP12, TACC3, ERBB3, ITM2B, TMPO, LYPD1, MCM7, UBE2T, ZKSCAN1, CENPE, PRC1, DYNC2I2, NUSAP1, RRM2, HLA-DPB1, PPFIBP1, EIF2AK4, KIF2C, TUBB4B, TFAP2B, MCM2

Column: 42003_2020_888_MOESM9_ESM.xlsx-rep2-1-Marker_genes_for_the_rep2-1_cluster
Caption: We investigated whether transcriptional changes in the clusters composed primarily of #1**7**  Supplementary Data 7
Genes (271): RPA3, HLA-DRB5, CALM2, ARRDC3, LRRFIP1, UBE2C, HMGA2, KIF5B, HLA-B, CTSD, HSPA5, HLA-C, DCBLD2, FOS, ORC6, PPM1G, HLA-DRA, IFI16, TPX2, SMC1A, SFRP1, NAA50, PRC1, ZCCHC24, MAF, ANP32E, AKAP12, TIMP3, B2M, FXYD3, IGF2BP3, ITM2B, SMC2, SLC43A3, TMPO, NUSAP1, SLC26A2, PMP22, NUCLEOLIN, TFPI2, TUBA1A, BIRC5, RPS27L, ANLN, UBE2T, MGP, VMP1, PCLAF, MMP24OS, ILF3, KIF20B, ASPM, SGK1, HLA-DPA1, GMNN, NR4A1, SHTN1, CTSA, CD74, SGO2, S100B, COL5A2, THBS1, RTN4, GPNMB, RRM2, ANXA2, CEP55, CKS2, PDCD5, H2AZ1, NREP, PRSS23, DNMT1, GPN3, PRR11, U2SURP, PTMA, CENPN, PSIP1, FBL, HLA-DRB1, SPARC, KIF14, ZFP36, LSM4, FUS, EIF3A, TGFBI, AP3S1, CFI, DTYMK, MAP3K20, UACA, MEF2C, PFDN2, RSRP1, HSP90AA1, HNRNPU, NDRG1, NSD2, CACYBP, GRN, TXNIP, SASS6, CLSPN, TPT1, PRPF4, ADGRG1, PPIB, KLF6, XRCC2, BNIP3, HLA-DPB1, NUF2, ZKSCAN1, H1-3, AIM2, MTHFD2, SMC3, CKAP5, CDC20, HLA-A, STMN1, RRM1, PGK1, PTTG1, BRCA1, DEK, NCAPG, TFAM, MZT1, SPDL1, POSTN, ATF3, PRAF2, CCN2, ID3, HELLS, CXCL8, CCNB2, TPM3, KPNB1, BUB1B, TNFRSF19, TMSB10, KAT2B, HLA-DQA1, PLK2, TACC3, IFITM3, PLP1, RIF1, LYAR, CD59, TOP2A, S100A4, SHC1, EZR, MIS18BP1, INHBA, LYPD1, SCARB2, SHCBP1, PAICS, CNPY2, USP1, KIF23, UCHL5, NES, MCM7, FADS1, HMMR, HMGB2, CCND1, SEMA3C, EIF4EBP1, TNC, MKI67, NUCKS1, IRS2, LCN2, ERBB3, CEP78, HEXB, FOSL1, TYMS, INCENP, CERT1, SUPT16H, ATAD5, CD55, JTB, CDCA5, TUBA1C, KPNA2, CEP295, HAUS6, RCAN1, SMC4, ENO2, ENO1, CCNB1, NAE1, MMP2, EGR1, RAD21, TSC22D1, CADM1, KLF9, KIF11, JPT1, ZMAT3, ZEB2, ANK3, NOP56, TMEM59, FEN1, PSAP, FTL, TFAP2B, ARHGAP11A, TUBB, ANXA1, H4C3, TCOF1, SNX1, PNISR, TUBB4B, MAD2L1, KIF2C, DNAJC1, CENPH, TUBA1B, NASP, CAPS, CENPE, MCM4, PLAT, AURKA, LYST, CCN1, ANP32B, NNMT, CXCL1, SLC1A5, FANCI, CENPF, LIMA1, MT2A, CD63, CIP2A, DUT, HLA-DMA, TLE4, EIF4A2, SMS, JUN, DKC1, HMGA1, ATAD2, FOSB, TOP1, TNS3, CDCA7L, MCM2, FRMD6, HLA-E, CENPU, SSR4, HMGCR

Column: 42003_2020_888_MOESM9_ESM.xlsx-rep2-2-Marker_genes_for_the_rep2-2_cluster
Caption: We investigated whether transcriptional changes in the clusters composed primarily of #1**7**  Supplementary Data 7
Genes (72): ILF3, IGF2BP3, TUBA1C, NOP56, NAMPT, CTSC, ITPRID2, TGFBI, AHNAK, TENT5A, SOD2, AKAP12, LCN2, S100A10, ICAM1, FDCSP, MCL1, KYNU, PKM, CXCL8, GNAS, LIF, ITGB8, CCNL1, BNIP3, PFKFB4, SLC39A14, NAA38, FTSJ3, LAMB1, ZBTB37, PTX3, CTSS, C3, CXCL2, SNRPE, TMEM132A, TPM1, SSBP1, FTH1, MT2A, NFKB1, SERTAD4, PRRX1, TSHZ2, TFAP2C, BIRC3, SLC2A6, IER3, NFKBIA, RAB13, TNFAIP3, LSAMP, TUBA1A, NFKBIZ, BBLN, CXCL1, SHISA2, ENO2, TIMP1, PDCD5, TEAD1, LAMA4, SPATS2L, ALDH1A3, CCL2, TPI1, UBL5, SULF1, SDC4, HDGF, GPNMB

Column: 42003_2020_888_MOESM8_ESM.xlsx-Sheet1-Unnamed_2
Caption: We investigated whether transcriptional changes in the clusters composed primarily of #17**6**  Supplementary Data 6
Genes (136): PDCL3, C9orf78, RSF1, SMARCA1, JUNB, RAB7A, TGFBI, COLGALT1, CDC16, MAPK1IP1L, SERBP1, CD44, LRAT, ZSWIM6, SRRM2, FNBP4, OTULIN, SRA1, CTCF, LAMC1, GHITM, STARD4, METAP2, BPTF, PMAIP1, NAA15, SERTAD4, NFE2L1, RRBP1, COX4I1, PPIH, NRP2, RBM10, SNX10, ATXN2L, ABL2, MED10, PAICS, AAMP, LIF, GTF2F1, TCEA1, KDM6B, AZI2, ASNS, MPHOSPH10, TIMP1, SH2B3, THUMPD3, HSP90B1, STRA6, NKTR, GPRC5A, HDAC2, GUK1, PABPC1L, PRPF6, YARS1, AKT3, KLF5, ALKBH3, BRCA2, ETHE1, GABARAPL2, GAR1, DDIT4, UBTD2, FIP1L1, SLTM, HNRNPU, COX5B, PAFAH1B2, TBCA, SNX14, CNIH1, EIF3B, CKS2, HES1, CFAP44, BMS1, NFKB1, ERO1A, INHBA, CYB5R2, SLC31A1, NDUFA1, VASP, TRIB3, COX7A2, HDAC5, NAA10, SRSF4, HSPA5, UTP14A, CHD2, ATF6, SSR2, POLR2J3, IMPA1, EHD3, GSS, SEC63, SDHB, PSMC5, MAFG, TCOF1, ATP5IF1, SETD5, IL24, TRAPPC2L, TPR, SNRPA, PNPLA6, ATG12, RSRC1, CXCL1, NUDT1, TSR1, ERC1, NDUFB10, HERC4, XPA, PDCD7, ATP5ME, CEBPB, EFTUD2, MAST4, RTN4, SLC25A5, TMEM179B, FAM204A, EGR1, ATP5PF, BRD2, RSRC2, CELF1
